Paper: PMC9822915
Gene lists read by software from the paper's tables and supplementary files (Rummagene). Names were converted to human gene symbols, whatever the organism studied; row order is not kept.

Column: 41419_2022_5544_MOESM1_ESM.doc-0-Gene
Caption: lymph node spread, distant metastases and higher PSA levels in TCGA dataset (Supplementary Fig. **S1A–D**)  Supplementary table and figures
Genes (13): CCND2 E2F3 EGF GAPDH HOXB13 JARID2 KLF4 POU3F2 SLC12A5 SMAD2 TCF4 YTHDC1 ZFHX3
